Paper: PMC5800804
Source: Rummagene, which extracts columns of genes from supplementary tables. Genes are given as human symbols even where the study used another organism, and not in the table's order.

Column: JCB_201705130_TableS1.xlsx-Feuil1-Table_S1_List_of_the_genes_whose_expressions_in_muscle_cells_depend_on_Srf
Caption: Table S1 (Excel)
Genes (123): ABHD17C, ABRA, ACTA2, ACTB, ACTR3, APOE, ARHGAP29, ARL4A, ASGR1, ASPA, AZIN2, BBLN, BLVRB, CA3, CAMK2N1, CD68, CNN2, COL4A1, COPRS, CSRP1, CSTF2T, CTNNA1, DCXR, DIO2, DIRAS2, DUSP2, ECM1, EEF1A2, EGR1, EMCN, EME1, ERBB2, FAF1, FAM167A, FAM171A2, FAM53B, FBXO4, FERMT2, FHL1, FHL2, FLNA, FRAS1, GADD45G, GCHFR, GML, GNA13, GPNMB, GSTM1, HPSE, IFITM3, IGFBP7, IL2RG, ILK, ITGB1BP2, KCNAB2, KLF5, KLK3, KRT18, LARGE1, LAYN, LBH, LDLR, LILRB3, LIMA1, LSP1, MAPKAPK2, MARVELD1, MARVELD2, ME3, MED12L, MED14, MGST2, MPDU1, MRPS6, MS4A10, MSRB3, MYADM, MYL9, MYO18B, NAB2, NHERF2, NMB, NUDT14, NXT2, OXCT1, PARP8, PCDH19, PDLIM7, PFAS, PIK3CB, PLA2G10, PLTP, PPP2R3A, PRSS23, PTGES3L, RAB5IF, REEP6, RFTN2, RSU1, SASH1, SBK3, SDHD, SEMA3C, SH3BP2, SRF, SVIL, SYT13, TAGLN, TBC1D1, TCIM, TGFB1I1, TMEM109, TNC, TRAF3IP3, TSC22D1, TSPO2, UBALD1, UGDH, WDR1, ZBBX, ZBTB41, ZNF365, ZNF878
